Paper: PMC12017916
Source: Rummagene, which extracts columns of genes from supplementary tables. Genes are given as human symbols even where the study used another organism, and not in the table's order.

Column: mmc1.docx-0-Primer_name
Genes (6): MRC1 CD86 VEGFA GAPDH SPP1 HIF1A
